Source: Rummagene, which extracts columns of genes from supplementary tables. Genes are given as human symbols even where the study used another organism, and not in the table's order.

Genes (41): PI4KA, ZNF331, ACTR5, PRR14L, PTPRA, CFAP61, DNAAF9, DNASE1L1, PDZD4, BEX5, DRG1, RNF215, HPS4, DHDH, TINCR, SPIN2B, BFSP1, TMEM143, SYNE4, SLC35A2, NAA20, GRIA3, ATP9A, TM9SF4, RPS6KA6, GNAZ, MAPK1, DENND6B, ZCCHC2, ZXDB, ZNF540, G6PD, KCTD17, CHRNA4, NPHS1, ATP6AP1, HTR2C, TMEM74B, ACOT9, TULP2, SPATA2
Column: elife-70779-fig8-data2.xlsx-Raw_enrichment_results-Unnamed_2575
Caption: of the adjusted p-value of each term. See also Figure 8—source data 1 and **Figure 8—source data 2**  Enrichment results of the genes in the consensus module (colored ‘turquoise’)

Genes (41): ZFP64, ATP6AP1, GDI1, ZNF711, EIF2S3, ATRN, GNRH2, MYADM, KAT14, DHDH, ZNF280B, IL13RA2, SNPH, TMSB15A, KIRREL2, BCAS4, BCR, PIM2, INSM1, PPM1F, PPP6R2, FAAH2, LHB, EIF4ENIF1, SYNGR4, SNAP29, DEPDC5, KCNQ2, CFAP61, SAFB, PPP1R16B, XIAP, IKBKG, ALKBH6, TMPRSS6, SEC14L4, L1CAM, KIF3B, CDH7, ARHGEF9, MN1
Column: elife-70779-fig8-data2.xlsx-Raw_enrichment_results-Unnamed_2576
Caption: of the adjusted p-value of each term. See also Figure 8—source data 1 and **Figure 8—source data 2**  Enrichment results of the genes in the consensus module (colored ‘turquoise’)

Genes (42): ADNP, DKC1, ADISSP, OTUD5, YWHAH, ZNF280B, ZXDB, HSD11B1L, EEF1A2, DCAF12L2, PDK3, C20orf203, GDI1, TMX3, POLR3F, TSHZ2, GNAZ, DNASE1L1, NAPB, LRFN3, SBF1, PISD, DRICH1, GRIN2D, SLC35E4, INSM1, SSTR3, SACK1D, CLIP3, PITPNB, CHM, FKBP1A, UBL4A, P2RX6, AVP, PRKCG, SIPA1L3, LHB, LIN7B, KLHL13, ARMCX5, AMER1
Column: elife-70779-fig8-data2.xlsx-Raw_enrichment_results-Unnamed_2577
Caption: of the adjusted p-value of each term. See also Figure 8—source data 1 and **Figure 8—source data 2**  Enrichment results of the genes in the consensus module (colored ‘turquoise’)

Genes (42): KCND1, MPP1, ARHGEF9, GPRASP1, LIN7B, CDC25B, NAP1L3, NAPB, MAPK8IP2, ASB12, OSBP2, SIRPA, DOK6, VPREB3, LONP1, XK, CACNG7, STMN3, SEC23B, ZCCHC12, RSPH14, PRR14L, XBP1, ATP6AP1, C19orf73, TOP1, CYP24A1, SMARCA1, KCNJ14, IKBKG, UBL4A, SYNDIG1, SYNE4, SLC7A4, DPF1, BCR, MOCS3, ZNF529, DNMT3B, LZTS3, RFPL2, ELFN2
Column: elife-70779-fig8-data2.xlsx-Raw_enrichment_results-Unnamed_2578
Caption: of the adjusted p-value of each term. See also Figure 8—source data 1 and **Figure 8—source data 2**  Enrichment results of the genes in the consensus module (colored ‘turquoise’)

Genes (42): GNAZ, APMAP, DRG1, DDRGK1, FAM133A, OCRL, ZNF382, CYTH2, SHANK3, CD226, DNAJC5, SPINT2, GRIPAP1, DKC1, G6PD, PGRMC1, STK35, CACNG8, KREMEN1, TMEM191C, SLC2A11, ALKBH6, DOK5, VPREB3, SYNDIG1, NECAB3, SLC24A3, ZC4H2, GPRASP2, AP5S1, SYN3, KCNG1, DEPDC5, PPFIA3, MLLT1, C19orf73, PTPRT, BRCC3, GDI1, DYNLT3, AMER1, PDXP
Column: elife-70779-fig8-data2.xlsx-Raw_enrichment_results-Unnamed_2579
Caption: of the adjusted p-value of each term. See also Figure 8—source data 1 and **Figure 8—source data 2**  Enrichment results of the genes in the consensus module (colored ‘turquoise’)

Genes (42): SLC2A11, MBOAT7, DNAAF9, BCR, IKBKG, ATP9A, GCAT, CATSPERG, UBL4A, RASL10A, APMAP, ZNF567, PLCXD1, GPRASP3, MPP1, NKRF, TMC2, PJA1, LMTK3, YWHAH, SLC17A7, PSPN, PANK2, RTTN, TFE3, CBLN4, NAA20, EIF4ENIF1, TMLHE, MAP1LC3A, DIAPH2, CLIP3, ZNF512B, PPFIA3, UTP14A, ZC4H2, ENTPD6, CABIN1, TSPAN7, LARGE1, SRSF6, UBE2L3
Column: elife-70779-fig8-data2.xlsx-Raw_enrichment_results-Unnamed_2580
Caption: of the adjusted p-value of each term. See also Figure 8—source data 1 and **Figure 8—source data 2**  Enrichment results of the genes in the consensus module (colored ‘turquoise’)

Genes (42): STS, L3MBTL1, ZFP64, PYGB, ATP6AP2, RFPL2, ZC3H12B, RAB40A, SCAF1, SLC25A41, GGN, PCDH19, NOP56, ENTPD6, YPEL1, ATRN, BRCC3, LILRB5, ADORA2A, CRNKL1, GGT7, AURKA, ZNF829, CBLN2, SLC25A14, SLC17A7, ZNF529, G6PD, AP1B1, NALF2, TOM1, RNF24, SEPTIN6, VPREB3, PISD, GALR3, CCDC120, DKC1, SAMD10, SULT2B1, CABIN1, SPRY3
Column: elife-70779-fig8-data2.xlsx-Raw_enrichment_results-Unnamed_2581
Caption: of the adjusted p-value of each term. See also Figure 8—source data 1 and **Figure 8—source data 2**  Enrichment results of the genes in the consensus module (colored ‘turquoise’)

Genes (42): RASD2, ARHGAP36, RAB39B, PTPRA, SPRED3, TOX2, NETO1, IKBKG, SYN3, GSS, DLG3, CYP24A1, ADRA1D, CSTF2, ZNF382, SLC2A11, UPB1, UPF3B, INSM1, CASK, LENG9, MPP1, SPHK2, SLC25A23, AR, ADISSP, MAPK1, NEFH, PRMT1, ANKRD54, ADORA2A, WDR45, PYGB, TCEAL1, SCAF1, ZNF585A, SHROOM2, TCEA2, PRR14L, GINS1, ZFY, CSTF1
Column: elife-70779-fig8-data2.xlsx-Raw_enrichment_results-Unnamed_2582
Caption: of the adjusted p-value of each term. See also Figure 8—source data 1 and **Figure 8—source data 2**  Enrichment results of the genes in the consensus module (colored ‘turquoise’)

Genes (41): MAGIX, DBP, MMP24OS, ZNF407, RASD2, RAB9B, BRCC3, DOK5, PRMT1, RYR1, STK26, NLRP2, CLCN4, CABIN1, PPM1F, GINS1, CPT1C, UPB1, ZNF567, SGSM1, ZFY, RBFOX2, PRNP, EIF3L, PJA1, THOC5, GDAP1L1, KRABD4, AVP, TRMT2B, ZMYM3, RAE1, CRB3, DKC1, NANP, OPRL1, DEPDC5, ZNF875, NAPB, CDC25B, RNF113A
Column: elife-70779-fig8-data2.xlsx-Raw_enrichment_results-Unnamed_2583
Caption: of the adjusted p-value of each term. See also Figure 8—source data 1 and **Figure 8—source data 2**  Enrichment results of the genes in the consensus module (colored ‘turquoise’)

Genes (40): PMEPA1, MCTS2, CA11, ZNF280B, AP5S1, ZNF829, FOXRED2, TUBB4A, CAPN12, ZNF569, NALF2, MPP1, GP6, NIPSNAP1, YWHAH, FITM2, TMEM35A, SYP, SLC23A2, UBOX5, PTGR3, HS6ST2, CBLN4, AP2A1, USP9Y, NONO, SLC9A7, CPT1C, ADORA2A, SLC16A8, GRK3, SGSM1, MMP24, RHOXF1, LOC102724594, ZCCHC18, HCCS, SYNDIG1, NANP, RAB39B
Column: elife-70779-fig8-data2.xlsx-Raw_enrichment_results-Unnamed_2584
Caption: of the adjusted p-value of each term. See also Figure 8—source data 1 and **Figure 8—source data 2**  Enrichment results of the genes in the consensus module (colored ‘turquoise’)

Genes (39): FUT1, RBM11, BAIAP2L2, PWWP3B, RTL5, NF2, CDK16, CDS2, CACNG2, RFPL2, DDX3Y, AURKA, TTPAL, TIMM8A, RDH13, CACNA1F, ZNF570, ZNF585A, UPB1, RSPH14, MSL3, FASTKD5, BRCC3, GRK3, TMEM255A, ZFY, AP2A1, ATF5, GPC3, RAB22A, TNFSF9, SEZ6L, HNRNPL, DLG3, UQCC1, GALR1, PANK2, APMAP, TPX2
Column: elife-70779-fig8-data2.xlsx-Raw_enrichment_results-Unnamed_2585
Caption: of the adjusted p-value of each term. See also Figure 8—source data 1 and **Figure 8—source data 2**  Enrichment results of the genes in the consensus module (colored ‘turquoise’)

Genes (39): HPRT1, GNAZ, ZMYM3, NRIP1, NLGN4Y, PPP1R3F, TULP2, TMLHE, ZNF793, RINL, EPS8L1, KCTD17, ATF5, ASPHD2, CHGB, GLA, RNF24, UTY, KCNG2, ZNF875, TMEM184B, XKR7, MCOLN1, SERINC3, FRMPD4, VAPB, C1GALT1C1, LZTS3, RAB39B, RADX, SYN3, CITED1, ENTPD6, CABP7, ZNF473, SGSM1, SPAG4, CSTF1, USP11
Column: elife-70779-fig8-data2.xlsx-Raw_enrichment_results-Unnamed_2586
Caption: of the adjusted p-value of each term. See also Figure 8—source data 1 and **Figure 8—source data 2**  Enrichment results of the genes in the consensus module (colored ‘turquoise’)

Genes (40): TRMT6, HPS4, FBXO27, LARGE1, NONO, TMPRSS6, SLC66A2, DHDH, KCNC3, ZNF540, CCDC157, GRK3, RBM12, DDX3Y, PRPS2, ZNF41, PYGB, CAMSAP3, USP25, DDRGK1, PABIR2, GNAS, ADRA1D, TM9SF4, ARMCX1, KDM5D, GRIA3, BCR, KCNJ4, RNF128, USP27X, PKIG, ZNF569, PABPC1L2B, SPRY3, FAM209B, ZFY, PPP1R12C, TMSB4Y, ZNF473
Column: elife-70779-fig8-data2.xlsx-Raw_enrichment_results-Unnamed_2587
Caption: of the adjusted p-value of each term. See also Figure 8—source data 1 and **Figure 8—source data 2**  Enrichment results of the genes in the consensus module (colored ‘turquoise’)

Genes (38): CHODL, CLEC4G, CLCN5, RTL8B, ZFY, UTY, RBFA, XIAP, ARMCX2, TOM1, KCNC3, RAE1, KCNK15, TRAPPC2, EDN3, SYN1, TBC1D8B, GARIN5A, ELFN2, ZNF570, KIF3B, SEZ6L, LRRN4, PABPC1L2A, RNF215, MN1, PHF20, SYT5, JOSD1, SLC2A11, PRNP, NHSL2, DNAAF9, NLGN4Y, KREMEN1, LHB, GINS1, LRFN1
Column: elife-70779-fig8-data2.xlsx-Raw_enrichment_results-Unnamed_2588
Caption: of the adjusted p-value of each term. See also Figure 8—source data 1 and **Figure 8—source data 2**  Enrichment results of the genes in the consensus module (colored ‘turquoise’)

Genes (39): PRR36, ADNP2, NUDT10, PITPNB, NAP1L2, SIPA1L3, PDXP, SMIM10L2B, BEX5, NANP, DCAF12L2, DNMT3B, PMEPA1, ELK1, NCAM2, RASL10A, RASD2, SLC23A2, GARIN5A, TMSB4Y, SEC14L4, LIN7B, ASPHD2, LSM14B, CABIN1, PPP6R1, TIMM50, RTL5, FRMPD3, AP1S2, ZNF540, EPB41L1, RIMS4, DNAL4, BMP2, DDX3Y, ATRN, ASPDH, C20orf203
Column: elife-70779-fig8-data2.xlsx-Raw_enrichment_results-Unnamed_2589
Caption: of the adjusted p-value of each term. See also Figure 8—source data 1 and **Figure 8—source data 2**  Enrichment results of the genes in the consensus module (colored ‘turquoise’)

Genes (37): SMARCA1, SELENOV, PRPS1, XBP1, APP, NPTXR, SMIM10L2A, RBFOX2, GCAT, DNMT3B, DPF1, NUDT11, TMSB15A, C19orf73, ADISSP, SYAP1, TGFBR3L, ZNF630, CITED1, DDX3Y, DLGAP4, ADORA2A, YWHAB, MCTS2, NECAB3, C2CD4C, RAB22A, HPS4, BRSK1, CHIC1, CDS2, TMX4, ASPDH, AP1B1, SLC35E4, SS18L1, LRRC4B
Column: elife-70779-fig8-data2.xlsx-Raw_enrichment_results-Unnamed_2590
Caption: of the adjusted p-value of each term. See also Figure 8—source data 1 and **Figure 8—source data 2**  Enrichment results of the genes in the consensus module (colored ‘turquoise’)

Genes (38): CBX7, ARMCX5, PPFIA3, RBBP7, SYT3, OSBP2, ADAMTS5, GALR3, OCRL, MN1, FTSJ1, LRRC4B, SLC16A2, PLCB1, PABPC1L2B, UTY, UPB1, TSC22D3, EID2B, SNAPC2, NEFH, TPX2, SHC2, CHGB, NDRG3, CDC25B, GID8, NECAB3, SPINT2, SLC9A6, MAP1LC3A, KREMEN1, VAPB, IL11, FOXRED2, GSPT2, TOMM34, SIPA1L3
Column: elife-70779-fig8-data2.xlsx-Raw_enrichment_results-Unnamed_2591
Caption: of the adjusted p-value of each term. See also Figure 8—source data 1 and **Figure 8—source data 2**  Enrichment results of the genes in the consensus module (colored ‘turquoise’)

Genes (38): GPRASP1, GNAS, CCT8, XKR7, MAP1LC3A, REPS2, PITPNB, DYRK1B, ANKRD54, RLIM, MADCAM1, THOC5, DSN1, MAGED4B, SYT3, TMSB4Y, UBE2S, CACNG2, LAMP5, FGF13, CTXN1, GGT7, RASL10A, DPF1, XPNPEP2, SHANK1, SGSM1, SLC17A7, TRMT6, PABPC1L2A, PORCN, ACSL4, CATSPERG, MGAT3, CHRNA4, KCNS1, AP5S1, INPP5J
Column: elife-70779-fig8-data2.xlsx-Raw_enrichment_results-Unnamed_2592
Caption: of the adjusted p-value of each term. See also Figure 8—source data 1 and **Figure 8—source data 2**  Enrichment results of the genes in the consensus module (colored ‘turquoise’)

Genes (38): NIPSNAP1, NEXMIF, GSS, CHIC1, HCN2, MIEF1, GPRASP2, EIF3L, UTP14A, GGN, ZNF628, RTL9, KCNQ2, GRIK1, ELAVL1, LRRN4, PAK5, AP1B1, FAM156A, NHS, GGT7, PSMC4, DRG1, PANK2, EDN3, SPINT2, KLK5, PVALB, SHANK1, SCAF1, GRK3, EBP, LDOC1, XBP1, NLGN4Y, TM9SF4, SRC, PIGT
Column: elife-70779-fig8-data2.xlsx-Raw_enrichment_results-Unnamed_2593
Caption: of the adjusted p-value of each term. See also Figure 8—source data 1 and **Figure 8—source data 2**  Enrichment results of the genes in the consensus module (colored ‘turquoise’)

Genes (36): EIF4ENIF1, SPRED3, SLC16A2, SEZ6L, MMP24OS, SLC16A8, ANKEF1, ZDHHC15, KCTD17, AFF2, NF2, MRTFA, SLC25A14, CCDC106, ZNF546, TIAM1, LSM14B, RNF24, GPR173, GSS, GPRASP3, ADAMTS10, RAI2, KLK7, POLRMT, CATSPERG, PRMT1, TBC1D25, BLCAP, PAK3, NEFH, BMP2, KREMEN1, WFDC2, KIF3B, EEF1A2
Column: elife-70779-fig8-data2.xlsx-Raw_enrichment_results-Unnamed_2594
Caption: of the adjusted p-value of each term. See also Figure 8—source data 1 and **Figure 8—source data 2**  Enrichment results of the genes in the consensus module (colored ‘turquoise’)

Genes (36): SNAP25, TSPYL2, CPT1C, FGF22, ZNF780B, EPN1, STMN3, DCX, MMP24, IDS, PISD, RLIM, RYR1, TMPRSS6, MCHR1, DNMT3B, BAIAP2L2, ACOT8, MAGEE2, SCML2, ASPHD2, BEX1, WDR13, TMX4, GGN, RASL10A, SS18L1, THOC5, ADRA1D, NNAT, CABP7, MMP24OS, ARHGAP36, HUNK, KLK10, ZNF317
Column: elife-70779-fig8-data2.xlsx-Raw_enrichment_results-Unnamed_2595
Caption: of the adjusted p-value of each term. See also Figure 8—source data 1 and **Figure 8—source data 2**  Enrichment results of the genes in the consensus module (colored ‘turquoise’)

Genes (36): PALM, DNAJC5, AP2A1, IGLON5, RYR1, TMEM184B, CCDC157, TMEM185A, HPS4, PCSK1N, STK26, BTBD3, TRPC5, ZNF780A, PRR14L, HRH3, PRNP, NEXMIF, ZSWIM3, ATRX, CAPN12, MIS18A, VSTM2L, TCEAL1, OR7D2, AP1B1, ZSCAN5B, CDKL5, UQCC1, MMP24, NECAB3, IQSEC2, SLC25A17, PLCB1, NF2, SSTR3
Column: elife-70779-fig8-data2.xlsx-Raw_enrichment_results-Unnamed_2596
Caption: of the adjusted p-value of each term. See also Figure 8—source data 1 and **Figure 8—source data 2**  Enrichment results of the genes in the consensus module (colored ‘turquoise’)

Genes (36): ZNF559-ZNF177, ATF5, RAB9B, RNF215, MN1, HNRNPL, CTSA, DEPDC5, HAS1, MAP1LC3A, PDHA1, TTI1, CAPN12, ELFN2, CABLES2, HTR2C, ZNF512B, PGK1, KCNJ4, ZSCAN5A, MAP3K10, MISP, SPAG4, SLC23A2, ZDHHC15, HS6ST2, FGD1, SLC35A2, VSIG10L, ISM1, ST13, URB1, UQCC1, NEFH, LAMP5, HSFX1
Column: elife-70779-fig8-data2.xlsx-Raw_enrichment_results-Unnamed_2597
Caption: of the adjusted p-value of each term. See also Figure 8—source data 1 and **Figure 8—source data 2**  Enrichment results of the genes in the consensus module (colored ‘turquoise’)

Genes (37): HAS1, YWHAH, SLC35E4, SEC14L4, DNAJB7, SLC32A1, CDS2, JOSD1, ZNF649, PITPNB, USP51, RBM12, RPS6KA6, GID8, GPC3, TASP1, MAMLD1, SH3KBP1, IL13RA2, SPAG4, GGT7, SYNJ1, RINL, PDXP, ZCCHC18, ZNF473, ZNF582, PAK5, TTC9B, PIM2, HNRNPL, ZNF562, MAGEE1, PLPPR3, SLC12A5, SAMD10, THOC5
Column: elife-70779-fig8-data2.xlsx-Raw_enrichment_results-Unnamed_2598
Caption: of the adjusted p-value of each term. See also Figure 8—source data 1 and **Figure 8—source data 2**  Enrichment results of the genes in the consensus module (colored ‘turquoise’)

Genes (38): ZNF649, OTUD5, RBM12, DNAL4, RINL, SLC35E4, UBQLN2, ANKEF1, CHGB, ACTR5, L3MBTL2, KCNC3, HPRT1, GSS, ATRX, XBP1, NIPSNAP1, CDH22, AZU1, PHF20, CD99L2, CHRNA4, FBXO27, NDUFAF5, NPTXR, IFNAR1, OSBP2, ZNF615, MAP7D2, ZNF667, GCAT, KLHL13, TCEA2, CCNP, PIN1, RADX, HDX, RFPL2
Column: elife-70779-fig8-data2.xlsx-Raw_enrichment_results-Unnamed_2599
Caption: of the adjusted p-value of each term. See also Figure 8—source data 1 and **Figure 8—source data 2**  Enrichment results of the genes in the consensus module (colored ‘turquoise’)

Genes (38): SHFL, PPP1R16B, CBX6, WDR44, ZFP28, SNAP25, OSBP2, FBXO27, RANGAP1, ZNF615, PRPS1, PRRG3, KCND1, SYN3, KREMEN1, MMP24OS, EIF1AX, TRMT6, PGK1, LRFN1, RTL8B, INPP5J, PPP2R1A, MACROD2, APOOL, NPTXR, SPIN3, PLD3, TP53RK, MED16, NF2, DNAJC28, EPB41L1, PHF20, GALR3, OPRL1, KCNQ2, GARIN5A
Column: elife-70779-fig8-data2.xlsx-Raw_enrichment_results-Unnamed_2600
Caption: of the adjusted p-value of each term. See also Figure 8—source data 1 and **Figure 8—source data 2**  Enrichment results of the genes in the consensus module (colored ‘turquoise’)

Genes (38): ZC3H7B, CBX6, RPS6KA6, SPIN2B, LARGE1, INPP5J, CABP7, LOC102724594, CNKSR2, PPP2R1A, TIMM50, MMP24, GABRQ, ZCCHC12, ISM1, PCSK2, LRFN1, GART, ANGPTL6, EPB41L1, GRIPAP1, ZNF711, DLGAP4, SACK1D, SULF2, RASL10A, EEF1A2, CBX7, ASPDH, SPTBN4, ZNF470, ACSL4, BMP2, ZNF610, RTL8C, ANKRD54, DRG1, R3HDM4
Column: elife-70779-fig8-data2.xlsx-Raw_enrichment_results-Unnamed_2601
Caption: of the adjusted p-value of each term. See also Figure 8—source data 1 and **Figure 8—source data 2**  Enrichment results of the genes in the consensus module (colored ‘turquoise’)

Genes (37): LTBP4, KISS1R, TOM1, APOOL, NDRG3, STMN3, CCDC157, SLC5A3, AP1B1, DLGAP4, PGRMC1, CHM, ZNF528, EIF4ENIF1, TEF, TFE3, KLHL34, ZXDB, SYNGR1, SMIM17, EIF3L, RBM11, SELENOV, CBX7, TMX4, LRRC4B, TIMM50, SMIM10L2B, KCNB1, TASP1, ZNF610, RTL9, NSDHL, UQCC1, TOP1, BFSP1, ICAM5
Column: elife-70779-fig8-data2.xlsx-Raw_enrichment_results-Unnamed_2602
Caption: of the adjusted p-value of each term. See also Figure 8—source data 1 and **Figure 8—source data 2**  Enrichment results of the genes in the consensus module (colored ‘turquoise’)

Genes (37): ZGLP1, MGAT3, CCDC120, NEFH, RASD2, ZNF835, NRIP1, NDUFAF5, PLCB1, NUMBL, ARHGEF9, EID2B, DNAJC5, ZNF528, DSN1, KAT14, DESI1, NDRG3, SMIM10L2A, SPAG4, STEEP1, NAP1L3, PTPRT, ZNF711, PISD, SLC16A8, SYNGR1, ZNF28, PNMA3, PAK3, KCNE2, MBTPS2, PTGIS, RNF215, SELENOV, SYT3, POLR2E
Column: elife-70779-fig8-data2.xlsx-Raw_enrichment_results-Unnamed_2603
Caption: of the adjusted p-value of each term. See also Figure 8—source data 1 and **Figure 8—source data 2**  Enrichment results of the genes in the consensus module (colored ‘turquoise’)

Genes (38): RBFOX2, WDR45, DSN1, ZNF468, SRSF6, SLC9A6, TRPC5, DEPDC5, CBARP, B4GALT5, ZNF534, SRC, MIEF1, NAP1L3, PEG3, EID2B, NKRF, MGAT3, PLCB4, SEC14L4, AMER1, ZNF512B, MACROD2, NIPSNAP1, RBM12, PRR14L, BAIAP2L2, SHANK1, PTCHD1, PNMA6A, FDX2, MEI1, USP25, EGLN2, FAM133A, RBBP9, DYRK1B, CHAF1B
Column: elife-70779-fig8-data2.xlsx-Raw_enrichment_results-Unnamed_2604
Caption: of the adjusted p-value of each term. See also Figure 8—source data 1 and **Figure 8—source data 2**  Enrichment results of the genes in the consensus module (colored ‘turquoise’)

Genes (36): HTR2C, ZFP92, ZNF28, DIAPH2, ZNF304, PSMC4, PHF20, MIEF1, EFNA2, CACNA1I, YWHAH, AFF2, BLCAP, KLK5, FOXRED2, SREBF2, SRC, SEC23B, CHODL, TMEM184B, SEC14L6, ZC4H2, LAMP5, SIM2, SAMD10, DYRK1B, CYP2A7, ZNF845, PDE4A, SPATA2, L3MBTL1, FLRT3, ACOT9, SEPTIN6, MAGIX, NF2
Column: elife-70779-fig8-data2.xlsx-Raw_enrichment_results-Unnamed_2605
Caption: of the adjusted p-value of each term. See also Figure 8—source data 1 and **Figure 8—source data 2**  Enrichment results of the genes in the consensus module (colored ‘turquoise’)

Genes (36): ZC3H12B, CACNA1I, EPB41L1, RFPL2, IDS, SLC35E4, TNFRSF13C, NNAT, ZNF331, CACNG2, HLCS, TOX2, UPF3B, ZNF468, KLK7, B9D2, BLCAP, NCAM2, BCAS4, PCSK2, CDKN2D, PAK5, EIF2S3, TCEA2, CABP7, PSMC4, ZNF780B, ADSL, SLC24A3, ZNF749, KLHL13, ATP2B3, PWWP3A, KCNJ4, SYP, PCDH19
Column: elife-70779-fig8-data2.xlsx-Raw_enrichment_results-Unnamed_2606
Caption: of the adjusted p-value of each term. See also Figure 8—source data 1 and **Figure 8—source data 2**  Enrichment results of the genes in the consensus module (colored ‘turquoise’)

Genes (36): NAA20, ADNP, CARM1, TMEM185A, NNAT, JOSD1, GDAP1L1, PVALB, SEPTIN3, DLGAP4, ATP1A3, RNF113A, OPRL1, CSTF2, APC2, ZNF546, APP, KLK10, ZNF780A, BFSP1, VSTM2L, CCDC157, PNCK, MCHR1, AR, CACNA1F, ADSL, PDK3, ZNF845, SYN3, DYRK1A, ANKEF1, WDR44, VN1R1, MYADM, OSBP2
Column: elife-70779-fig8-data2.xlsx-Raw_enrichment_results-Unnamed_2607
Caption: of the adjusted p-value of each term. See also Figure 8—source data 1 and **Figure 8—source data 2**  Enrichment results of the genes in the consensus module (colored ‘turquoise’)

Genes (36): PDZD4, NDRG3, PPP1R3F, TIMM8A, GRIK5, VSTM2L, PLK5, MAP3K10, LOC102724200, DRG1, IGLON5, ZNF772, TMEM35A, SNAP25, TCF20, POLR3F, ZNF331, ZNF780B, B3GALT5, KCTD17, FITM2, SLC25A17, PJA1, ZCCHC12, LARGE1, YIPF2, CFAP61, CD99L2, MOCS3, RNF215, TAB3, PRKCG, TMEM255A, ADAMTS5, DNAL4, TTI1
Column: elife-70779-fig8-data2.xlsx-Raw_enrichment_results-Unnamed_2608
Caption: of the adjusted p-value of each term. See also Figure 8—source data 1 and **Figure 8—source data 2**  Enrichment results of the genes in the consensus module (colored ‘turquoise’)

Genes (37): NPTXR, MYADM, HEMK2, PGRMC1, LOC102724594, LANCL3, RRP7A, EIF4ENIF1, SEC14L4, CACNG8, DSN1, NALF2, REXO1, SLC32A1, ZNF574, ISM1, USP27X, L1CAM, KCNG1, TTC9B, TOM1, ZNF549, INSM1, GLA, VSIG10L, TMPRSS6, TIMM29, TTPAL, RBBP9, GABRQ, PCP4, ST13, TTI1, RASD2, TIMM8A, C1GALT1C1, ZNF780A
Column: elife-70779-fig8-data2.xlsx-Raw_enrichment_results-Unnamed_2609
Caption: of the adjusted p-value of each term. See also Figure 8—source data 1 and **Figure 8—source data 2**  Enrichment results of the genes in the consensus module (colored ‘turquoise’)

Genes (38): GLA, ACTR5, PRDM15, SLC32A1, ATP9A, SERINC3, TASP1, MBOAT7, XK, RASD2, PRKCG, NRIP1, CLCN5, MAP3K10, NKRF, ELFN2, DNAJB7, DEDD2, DNASE1L1, CBX6, RWDD2B, SEC14L6, DLG3, SRC, NAPB, SMARCA4, ZNF416, KLF16, RBFOX2, XIAP, HAS1, PACSIN2, L3MBTL2, NSDHL, SEC23B, PISD, ARMCX1, CCNP
Column: elife-70779-fig8-data2.xlsx-Raw_enrichment_results-Unnamed_2610
Caption: of the adjusted p-value of each term. See also Figure 8—source data 1 and **Figure 8—source data 2**  Enrichment results of the genes in the consensus module (colored ‘turquoise’)

Genes (38): TTC9B, SLC24A3, NDUFAF5, PRR14L, TFF3, LENG9, L3MBTL2, PPP1R16B, SYNDIG1, ZNF649, PLD3, TSPAN7, ATP6AP1, ACTR5, ZMYM3, ZFP64, PKIG, USP25, FOXRED2, SLC35E4, ZNF526, SPC24, NUDT10, RBFOX2, CCT8, SEPTIN6, ARMCX1, RANGAP1, CACNG7, PDXP, BLCAP, CSNK1G2, TTLL1, TENM1, CBX7, ARMCX3, ZIK1, PNMA3
Column: elife-70779-fig8-data2.xlsx-Raw_enrichment_results-Unnamed_2611
Caption: of the adjusted p-value of each term. See also Figure 8—source data 1 and **Figure 8—source data 2**  Enrichment results of the genes in the consensus module (colored ‘turquoise’)

Genes (38): DEPDC5, CHODL, MACROD2, FOXRED2, TIAM1, SYNGR1, SACK1D, SLC37A1, CACNG2, GDI1, NNAT, NAA20, PPP1R16B, BTBD2, PNMA6A, ZNF530, CACNG8, NONO, UPF3B, KCNK15, DCAF12L2, APMAP, ZNF615, NUDT11, ZC3H7B, OSBP2, RANGAP1, RAB3D, CYP24A1, BEX5, NLRP2, ARMCX3, GCAT, ATP6AP2, GSK3A, MCAT, CCNP, HIPK4
Column: elife-70779-fig8-data2.xlsx-Raw_enrichment_results-Unnamed_2612
Caption: of the adjusted p-value of each term. See also Figure 8—source data 1 and **Figure 8—source data 2**  Enrichment results of the genes in the consensus module (colored ‘turquoise’)

Genes (38): SMARCA1, NHSL2, CACNG2, PLPPR2, ENTPD6, MGAT3, CASK, TMSB15A, TTLL12, ARMCX2, YWHAH, DOK5, GSPT2, DRG1, PNMA6F, PPP2R1A, NCAM2, ZNF551, PLD3, HUNK, MBOAT7, TEF, FLRT3, RDH13, CIC, SACK1D, GALR3, VSTM2L, RIMS4, WDR4, G6PD, ZC3H7B, PVALB, RNF113A, CFAP61, SPTBN4, TOP1, AP3D1
Column: elife-70779-fig8-data2.xlsx-Raw_enrichment_results-Unnamed_2613
Caption: of the adjusted p-value of each term. See also Figure 8—source data 1 and **Figure 8—source data 2**  Enrichment results of the genes in the consensus module (colored ‘turquoise’)

Genes (37): YWHAB, INSM1, PTPRT, TTI1, RTL5, TEF, HIPK4, BEX5, ATP2B3, ELAVL3, ZNF154, APP, MAGED4B, SLC9A7, PKNOX1, PPP1R12C, UTP14A, PYGB, ZNF610, MIEF1, JSRP1, TMEM255A, EIF4ENIF1, LILRB5, PCSK2, ARMCX5, MPPED1, TOP1, LTBP4, CSDC2, PAFAH1B3, CBLN4, MIS18A, IKBKG, ANKRD54, RFPL2, KCTD17
Column: elife-70779-fig8-data2.xlsx-Raw_enrichment_results-Unnamed_2614
Caption: of the adjusted p-value of each term. See also Figure 8—source data 1 and **Figure 8—source data 2**  Enrichment results of the genes in the consensus module (colored ‘turquoise’)

Genes (37): SULT4A1, AURKA, ZNF528, EIF3L, CDK16, SLC25A14, TOMM34, PNCK, DESI1, U2AF1, SLC32A1, DKC1, C1GALT1C1, SYT5, PISD, CSDC2, TMPRSS6, LENG9, CITED1, GINS1, NUMBL, PRR19, FAM156A, BFSP1, SYN3, ADAMTS5, SPTBN4, ZNF653, SRSF6, ARMCX5, NAPB, URB1, ZNF671, PTPRT, GPRASP1, ADSL, LINGO3
Column: elife-70779-fig8-data2.xlsx-Raw_enrichment_results-Unnamed_2615
Caption: of the adjusted p-value of each term. See also Figure 8—source data 1 and **Figure 8—source data 2**  Enrichment results of the genes in the consensus module (colored ‘turquoise’)

Genes (37): RRP1B, MPP1, USP11, TMPRSS9, MEI1, SYNDIG1, SLC16A8, TCP10L, LTBP4, ZNF534, EGLN2, TMEM145, HEMK2, ECSIT, SLC25A17, L3MBTL1, DESI1, SSTR3, ACTR5, SRSF6, CSTF1, PNPLA5, PRR14L, ZNF587B, POLR3F, PABPC1L2B, NANP, NLRP2, LARGE1, PDZD4, GPR173, GPRASP2, GPRASP1, KCNS1, HS6ST2, PPP6R1, GRIA3
Column: elife-70779-fig8-data2.xlsx-Raw_enrichment_results-Unnamed_2616
Caption: of the adjusted p-value of each term. See also Figure 8—source data 1 and **Figure 8—source data 2**  Enrichment results of the genes in the consensus module (colored ‘turquoise’)

Genes (37): ZNF41, PDXK, ST13, RBBP9, GPC3, PABPC1L2A, L3MBTL1, L1CAM, GP6, BRCC3, ZNF441, MEGF8, TSPYL2, CYP2A6, ZNF814, SREBF2, GNG7, DEPDC5, APMAP, NUMBL, RWDD2B, TOM1, SYNJ1, BRSK1, ELFN2, TOX2, PNPLA3, MEI1, XIAP, SYS1, ZNF28, MCTS2, GPRASP2, BAIAP2L2, PPP1R16B, GPRASP3, FAM209B
Column: elife-70779-fig8-data2.xlsx-Raw_enrichment_results-Unnamed_2617
Caption: of the adjusted p-value of each term. See also Figure 8—source data 1 and **Figure 8—source data 2**  Enrichment results of the genes in the consensus module (colored ‘turquoise’)

Genes (37): PDXP, SREBF2, DNASE1L1, RAE1, ZNF69, TMEM184B, TPX2, ZSCAN1, CYP2A7, SYN1, GDAP1L1, RDH13, EGLN2, SEC23B, TOX2, IL11, IFNAR1, RAB39B, GPRASP3, CHIC1, GATD3, DIRAS1, BEX1, SAMM50, L3MBTL2, RASD2, ENTPD6, CCT8, YWHAH, ZNF468, HPRT1, IQSEC2, DCAF12L2, SACK1D, PIGT, CNFN, TNFRSF13C
Column: elife-70779-fig8-data2.xlsx-Raw_enrichment_results-Unnamed_2618
Caption: of the adjusted p-value of each term. See also Figure 8—source data 1 and **Figure 8—source data 2**  Enrichment results of the genes in the consensus module (colored ‘turquoise’)

Genes (37): GRIK1, XKR7, AIRE, WFDC2, ZSCAN18, RAB22A, FOXRED2, SMARCA1, THOP1, RFPL2, SLC24A3, CYP2A6, FITM2, ELK1, PYGB, TMLHE, ATP6AP1, ZNF845, TNFRSF13C, TOP1, GCAT, RTL8B, KCNJ4, TCEAL1, GDAP1L1, PARVB, B9D2, BEX1, RANGAP1, EPS8L1, FGD1, UBE2S, SLC16A2, DNAJC28, SEPTIN3, ZNF878, PHLDB3
Column: elife-70779-fig8-data2.xlsx-Raw_enrichment_results-Unnamed_2619
Caption: of the adjusted p-value of each term. See also Figure 8—source data 1 and **Figure 8—source data 2**  Enrichment results of the genes in the consensus module (colored ‘turquoise’)

Genes (37): ZC3H7B, NEXMIF, TTPAL, GALR3, ZNF554, CACNG2, ATP1A3, SMIM45, B9D2, VAPB, TIAM1, TM9SF4, JOSD1, PTPRT, CFAP410, FTSJ1, ACOT8, MAGED2, RAB9B, RAB40A, ZNF329, FITM2, PPP1R12C, ZNF563, TCF20, RTL8C, OCRL, GINS1, SYN3, ZNF575, GART, NAA20, RTL6, SPRY3, GDI1, MYADM, ZNF628
Column: elife-70779-fig8-data2.xlsx-Raw_enrichment_results-Unnamed_2620
Caption: of the adjusted p-value of each term. See also Figure 8—source data 1 and **Figure 8—source data 2**  Enrichment results of the genes in the consensus module (colored ‘turquoise’)

Genes (37): LARGE1, TRO, DHPS, NPTXR, ZFY, XRCC1, PORCN, SYT5, GNAS, KIF3B, SRSF6, NUP50, HUNK, NANP, ZSWIM3, ATP1A3, TRPM2, SEPTIN3, CCDC106, XPNPEP2, TCEAL1, ANKRD54, SLC5A3, PVALB, ZDHHC15, GRIK5, TEF, CFAP61, PRKCG, ZNF544, ZCCHC18, SERINC3, RRP7A, TTPAL, ZNF556, UBL4A, SMIM10L2B
Column: elife-70779-fig8-data2.xlsx-Raw_enrichment_results-Unnamed_2621
Caption: of the adjusted p-value of each term. See also Figure 8—source data 1 and **Figure 8—source data 2**  Enrichment results of the genes in the consensus module (colored ‘turquoise’)

Genes (35): CACNG7, KCNE2, CBX6, SERINC3, CTSA, SIRAL2, SUMO3, PWWP3B, PPP6R1, IRGQ, GRIK5, EBP, TOM1, L3MBTL1, ZNF57, CSDC2, EPN1, ERVK3-1, ZNF574, INSM1, MAGEE1, PACSIN2, MIS18A, DNMT3B, G6PD, KCTD17, SMIM10L2A, PKIG, EIF3L, MAGEH1, SLC25A14, EDN3, MCTS2, TCF20, FBXW9
Column: elife-70779-fig8-data2.xlsx-Raw_enrichment_results-Unnamed_2622
Caption: of the adjusted p-value of each term. See also Figure 8—source data 1 and **Figure 8—source data 2**  Enrichment results of the genes in the consensus module (colored ‘turquoise’)

Genes (37): DESI1, LSM14B, ZSCAN5B, ZSCAN22, RRP7A, CACNG8, TBC1D25, ZNF77, DEDD2, ATRX, SLC16A8, TMPRSS6, GTSE1, TTLL1, USP51, ZCCHC18, KCNK15, URB1, TOX2, BRSK1, ZNF574, TNPO2, RASD2, CBX7, ZNF335, NAPB, SLX9, UTY, LYPD5, RADX, SLC9A6, NECAB3, PKIG, DOP1B, ARHGAP36, TPX2, IKBKG
Column: elife-70779-fig8-data2.xlsx-Raw_enrichment_results-Unnamed_2623
Caption: of the adjusted p-value of each term. See also Figure 8—source data 1 and **Figure 8—source data 2**  Enrichment results of the genes in the consensus module (colored ‘turquoise’)

Genes (37): CERK, RBFOX2, ZNF45, ZNF582, SLC12A5, MBOAT7, BAIAP2L2, PACSIN2, ZNF526, SYNGR1, KCNK15, IL11, RTBDN, TLE6, ZNF584, MAP1LC3A, RNF128, DEDD2, DKC1, MEI1, WDR13, TCP10L, SS18L1, RIMS4, RADX, MCAT, SYNDIG1, GDAP1L1, CHAF1B, STK26, XKR7, SSTR3, FHL1, TMSB4Y, PGK1, ADARB1, SPIN2B
Column: elife-70779-fig8-data2.xlsx-Raw_enrichment_results-Unnamed_2624
Caption: of the adjusted p-value of each term. See also Figure 8—source data 1 and **Figure 8—source data 2**  Enrichment results of the genes in the consensus module (colored ‘turquoise’)

Genes (37): CDH22, ZNF526, GGT7, MAST1, TBC1D22A, PCSK1N, UBE2S, TTLL12, PRPS1, TLE5, RIMS4, SIM2, ELFN2, FITM2, TMEM184B, SYNJ1, BRCC3, GSK3A, YWHAB, MGAT3, HRH3, FOXRED2, ZNF132, ZXDB, RPS6KA6, TM9SF4, HS6ST2, LILRB5, ZNF667, PCBP3, ZNF223, APMAP, TTLL1, FGF13, RNF128, SREBF2, KCNJ4
Column: elife-70779-fig8-data2.xlsx-Raw_enrichment_results-Unnamed_2625
Caption: of the adjusted p-value of each term. See also Figure 8—source data 1 and **Figure 8—source data 2**  Enrichment results of the genes in the consensus module (colored ‘turquoise’)

Genes (37): CACNG2, PDXP, FARSA, ZNF324B, ZNF235, CABLES2, MPPED1, ARHGEF9, TP53RK, GNA11, KCNJ4, LENG9, ZFP28, GPC3, FTCD, HLCS, TOMM34, TSC22D3, TBC1D8B, MMP24OS, JOSD1, TTPAL, GSK3A, MCF2, ZNF628, TNFRSF13C, CIC, TAFA5, SLC35A2, MIEF1, KIF3B, ENTPD6, MCAT, IFNAR1, RAB39B, HDX, YWHAB
Column: elife-70779-fig8-data2.xlsx-Raw_enrichment_results-Unnamed_2626
Caption: of the adjusted p-value of each term. See also Figure 8—source data 1 and **Figure 8—source data 2**  Enrichment results of the genes in the consensus module (colored ‘turquoise’)

Paper: PMC9005191 (part 154 of 167)
